Paper: PMC9165801
Source: Rummagene, which extracts columns of genes from supplementary tables. Genes are given as human symbols even where the study used another organism, and not in the table's order.

Column: pone.0269501.s003.xlsx-Sheet1-Unnamed_6
Caption: **S2 Table**  CpG associated with chronological age or histological grade.(XLSX)  Click here for additional data file
Genes (29): BAZ2A, CCDC78, CELF6, CHST3, CLOCK, DEFB127, DGKI, EDARADD, EVA1C, FAM3C, GABRA4, GALC, HMG20B, HOXB4, KCNC2, LGI3, LHCGR, MRPL38, NCAN, NDST3, NDUFS5, OSBPL10, PDK4, POMC, PPP1R17, RFC3, SOAT1, TMEM121B, TMEM234
